Paper: PMC12102058
Gene lists read by software from the paper's tables and supplementary files (Rummagene). Names were converted to human gene symbols, whatever the organism studied; row order is not kept.

Column: 12672_2025_Article_2638.nxml-Table_1-Gene
Genes (10): FOS, IL7R, HGF, CXCL12, LCP2, FCGR3B, NCAM1, PLEK, IL1B, CD274
